Source: Rummagene, which extracts columns of genes from supplementary tables. Genes are given as human symbols even where the study used another organism, and not in the table's order.

Genes (9): GAPDH, PRDM4, VEGFA, SLC2A1, CD274, PDK1, LDHA, HIF1A, CITED2
Column: 40164_2023_378_MOESM1_ESM.docx-0-Genes
Caption: (TaKaRa). The primers for RT-qPCR used in this study are listed in Additional file **1**  Additional file 1: Table S1. Primers for quantitative real-time PCR used in this study

Paper: PMC9903500
